Source: Rummagene, which extracts columns of genes from supplementary tables. Genes are given as human symbols even where the study used another organism, and not in the table's order.

Genes (22): FGFR2, ZNF385B, ITGB8, MMP9, PIK3CD, CACNA1D, HHIP, MFAP4, FBLN5, RAC2, WNT10B, SEMA3E, CILP, SMOC2, POSTN, COL6A6, TBX3, IBSP, LIF, PPP2R2B, COL9A2, LPL
Column: peerj-10-12781-s001.docx-0-MSTRG_86040_7
Caption: and quantitative real-time PCR (qRT-PCR) assay. Polymerase chain reaction primer sequences are listed in **Table S1**  Primers used for quantitative real-time polymerase chain reactionF: Forward; lncRNA: Long noncoding RNA; R: reverse  Click here for additional data file

Paper: PMC8760859
